Paper: PMC11871282 (part 4 of 14)
Source: Rummagene, which extracts columns of genes from supplementary tables. Genes are given as human symbols even where the study used another organism, and not in the table's order.

Column: 12672_2025_1989_MOESM2_ESM.xlsx-Hypermethylated_CpG_sites-GSE40055
Genes (1404): HS3ST3A1, HSD17B14, CCDC181, TUBB2A, DMRT3, SLC18A3, UNC80, ADGRL2, NDRG4, COMP, VSX1, SOX2, FAIM2, PPM1E, GPR88, NME5, SRD5A2, VASN, MYLK, GRM3, TENT5B, ITGA4, ASTN1, SPDYA, SNTG1, SCN4B, TRPC3, COL18A1, RAB39B, ECRG4, ELMO1, AUTS2, FRMPD4, CDH22, VEGFC, VSTM4, NAV1, CHST8, HSPA1A, PCDHA13, DCC, LPL, KIF1A, COL1A2, OTOP2, TNC, KCNA3, SCRT1, RFK, TBX5, PALM, ADCY1, WNK3, ATP8B2, LAMP5, CABP7, KCNA2, FST, CDH2, KCNC1, CNTN4, NAALAD2, KCNC4, SFRP1, CHRNB2, TLX3, MSC, GALNT17, PACSIN1, KCNJ6, GUCY1A2, ADAM33, CLXN, IGSF21, ST3GAL6, TSC22D3, OTX2, CDH11, ELOVL4, ZNF304, HTR1E, PITX2, AFF2, PGLYRP1, SIM1, ARL10, DISP2, TMEM25, LHX1, PAK5, COLEC12, TFAP2B, CCDC3, SNCA, GRIK2, RASSF2, WNT3, IRAK3, WHRN, MCF2L2, MRPS21, SPART, SLC10A4, PSD, LIMD2, HDAC11, PRDM14, MAFB, PPP1R17, CDH10, PTF1A, ADRA1A, PRKCB, RIC3, FSCN1, COL11A1, ADAM12, ZNF365, SLC22A17, TCERG1L, DRC2, KLHL28, BARHL2, HCK, NCAM1, OSMR, GALR1, CXCL14, CHRFAM7A, BLVRA, CLEC14A, GRID2, VGLL2, DGKG, SYNGR1, SPAG6, BHMT2, NGF, TRPC4, ZIC3, EYA4, PCDHAC2, KANK2, CBLN4, STK32B, ZNF662, ZFP28, DNM3, TAC1, RNF207, SEZ6L, CHRNA4, FUT9, DAPK1, AQP1, EGFL6, RAX, PTGFR, ALK, MEGF11, ZNF256, IZUMO1, ACTL6B, MEPCE, B3GAT1, EBF1, TEKT1, PTPRM, AKR1B1, GRM7, CXCL6, JAM3, NLGN3, SOX11, RAB33A, ATP6V0C, CALCB, IL12RB2, DOCK2, NUP58, ACOT12, CNTNAP2, CBLN2, LTBP3, SPOCK1, TMEM74, GPR83, KIF17, CATSPERT, PDE4A, PCDHGC4, ZNF667, HAND2, NRG1, MAGEH1, GSX2, RIMS4, COL4A6, SPIB, ALDH1A2, MYO3A, STAR, HTRA4, PALM2AKAP2, NTN1, PDE1B, PCDH11Y, ZNF655, HOXC13, GAD2, CYYR1, ISM2, ACTA1, COL8A1, HSPB6, OLFM1, CTPS1, ANKRD45, MRPL28, NPTX1, KLHL1, MAGEE2, MTMR9, DCLK1, SARM1, CHRDL2, CPXM2, MN1, SLC12A5, ALDH5A1, CACNG6, ADAMTS18, KCNJ9, UCN, GAPDHS, ZNF569, SNAP25, CMTM2, GPRASP1, IRF4, RORB, ADHFE1, SOX21, LHX5, MXRA5, NCAM2, ERAS, SH3GL3, OR2L13, NID2, SLC49A3, IGF2, CNRIP1, DAB2IP, DOK3, NDN, SCUBE2, PDZD2, NR0B1, NFE2L1, OTP, UNC5A, COL27A1, CYP26B1, GLUD2, AQP5, MYF5, ATP10A, FERD3L, CPNE4, PHLDA3, SORCS3, B3GNT4, ABCC8, PEG10, SLITRK1, TMEM61, SYN1, STAC2, BMAL1, NOVA1, ZBTB8A, COL4A1, PYGO1, EOMES, MGAT5B, KLHDC7B, PDE10A, LYNX1, CACNG3, ADAM23, SLITRK2, SLC6A3, REM1, DTX1, ADAMTS5, ECHDC3, CYP2E1, SYT5, CHAT, HSF4, BAALC, VASH1, COL6A2, ZNF154, CPLX2, PCDH17, CCDC178, TERT, NPPB, BCAT1, RASL10A, FOXL2, PRMT8, SCNN1B, NT5C1A, LHX2, CFAP46, SLC5A7, ADRA1D, TRPC6, DGKI, LRP2, RSPO2, TLL1, OBSCN, CACNA1A, VILL, FSTL5, HYDIN, TUBB6, IRX2, ZNF177, OPRM1, GDF3, VGF, ADGRD1, KHDRBS2, ZIC1, PRIMA1, RFTN1, GFRA3, ACTN2, CLDN11, PDGFD, TBX20, CGAS, CTNND2, CNTN2, COL14A1, ETNK2, EEF1A2, ISLR2, H3C11, MAPK8IP2, PRKD1, SOX5, GDF10, SIX6, KCNIP1, NXNL2, UNC5C, SOX7, SLC26A5, TCF15, ADCYAP1R1, ZNF660, RNH1, EBF3, SPSB4, TMEM35A, INTS15, FBXO39, KCTD8, DOK5, HRH3, SOX18, ZBTB7B, FBLN1, EPHA10, PCDH20, ADAP2, ACSL6, SCUBE1, HOXC9, RPRML, FLT4, CHST10, DPYSL4, SLC46A2, C6orf118, L3MBTL4, PTGER3, SMO, ZFP82, VAX2, DMRTA1, GLRA3, CAMK4, SLITRK5, TBX1, ZNF583, CCR10, FBLIM1, WRN, GRIK3, ZNF43, PLCD1, PSD2, KCNB2, NGB, BTG4, ARHGAP6, NPAS4, FEZF2, LMX1B, ZNF287, PLPPR4, ZNF134, HOXC11, ICAM4, SLC13A5, DLG3, GUCY2D, SSBP3, CDH13, LOXL2, ARHGEF25, GPR26, HNF4G, PPP1R16B, CIDEA, PXDN, RUNX1T1, FAM20A, TCF7L1, CCDC106, GNB4, TMEM121, ZFP41, ALX4, COL7A1, GSTM2, RGS10, EYA2, EDIL3, IFFO1, B3GALNT1, HIF3A, NPTX2, SHD, CD70, GPR6, ENO2, FBN2, CYP1B1, CHODL, TRPC5, DRD1, PLAAT1, ST8SIA4, ANGPT2, ITPKB, DAW1, PMP22, TMEM47, NKX6-2, VIM, STK33, SCN5A, CNNM1, PEG3, HLF, BOC, CAMK2B, PDE8B, CDH6, MTERF1, DSE, CNTFR, ZNF132, RBFOX1, TRPV4, COCH, TCF4, HPSE2, RCN3, SPTSSB, ZFP42, SLC32A1, PEX5L, KCNQ2, CCKBR, ENPP3, TRPM3, COL12A1, SMCR8, ECEL1, ACOT11, ADAMTS8, HPN, CHGA, RAB34, RASL10B, SCRT2, RPRM, SLC6A15, KCNA1, GRK3, WNT10A, GPR78, PLD5, TACR1, ELOF1, SYDE1, GPR27, LRPAP1, EPHX3, SULT4A1, CR1, FOXD4L4, NSG1, CHST1, DRD4, PLXDC1, KCND2, TCEAL2, FOXG1, ADAMTS2, FRZB, H4C6, FAM43B, CFAP91, GRIN2A, ZEB2, KCNK10, DMRT2, CSMD3, ST8SIA2, KCNG1, EGR2, CDO1, CNIH3, C9orf78, GRP, GRIA4, ADRA2C, RUNDC3A, PPP1R3C, SLC35H1, CCNA1, NEUROG1, RYR2, SCNM1, ZNF331, MAP2, FOXE1, KCNK9, SYNDIG1, FES, PCDHGB7, LRRC3B, ADGRA2, SCGB3A1, S1PR3, HBQ1, SLC6A1, CLEC11A, LRRN2, MMP25, TAFA2, GCM2, PTPRR, SNAI2, PDE4B, CERS4, KCNA6, FLI1, SYT2, SEMA7A, ARX, MAP4K1, MCAM, OLIG2, ENTPD3, DKK3, LCN12, EFS, THBD, SLC6A7, CASR, TWIST1, ESR1, RND2, SLC2A14, KLF8, BOLL, EPB41L3, ADAMTS3, MAMDC2, PROKR2, PCDHAC1, ARMC3, CYP7B1, MAGI2, BHMT, BEX1, PODN, GPC2, SYT6, NPFFR2, AKAP10, SYT10, RSPO3, HTR6, C14orf39, SLC6A2, PCDHB8, BNC1, LRRC4, H2BC3, POMC, PAX7, WNT2, KCNK17, FADS2, CRH, HBA1, ZNF454, BSN, PHOX2B, PHACTR3, HTR2C, MGMT, FOXD3, OTOP3, SIRPA, NKX3-2, HOXD10, NPY2R, PCDHB2, GPR75, RBPJL, DCHS2, PDGFRA, KL, COL19A1, COLGALT2, SALL3, KCNC2, NRCAM, KLHDC8B, MAP1B, GNAS, DZIP1, TRIM74, GDPD5, CYGB, LY96, FGF5, EMILIN2, SACM1L, PCDHB1, RSPO1, IL1RAPL1, PRPH, NEUROD1, GJD2, SLC75A1, FBN1, RPL39L, H3C4, TMEFF2, LY86, TMEM255A, CALY, FOXD4L1, EVC2, BDNF, PAMR1, SYCP1, CABIN1, B4GALNT1, KCNH1, SPATS1, ADCY4, PNCK, GRM6, ADARB2, TMTC1, SLC15A3, ZCCHC12, INSRR, CRISP2, EGFR, RASGRF1, XKR6, PDPN, SCUBE3, RXRG, BRSK2, EFNB3, COL23A1, ANOS1, DNAI4, OTOP1, NTSR1, CD109, GPR101, DLX5, JPH4, EMX2, WNT5A, TRH, FOXC2, ARMCX1, ADRB3, COL15A1, TAFA4, BRINP2, CIART, TAL1, NTSR2, EFEMP1, GPR12, CNTN1, LMX1A, CA4, ZNF300, UGT3A1, TNFRSF10C, LCAT, IGFBP3, MCF2, HOXD13, GYPC, CLSTN2, RCSD1, TRPA1, ZNF471, SDC2, PTPRZ1, JAKMIP1, DCAF12L1, SLC4A11, MMP2, STMN2, NRSN1, ELAVL3, NTRK3, SLC27A6, GJC1, FGF12, SLC6A4, CCK, NR6A1, SLIT1, MFNG, FGF4, TSPYL5, ANKLE1, AKAP12, B3GAT2, PLCB1, ADAMTSL5, TACR3, CNTNAP3, PTGIS, SOX1, MCHR1, PRICKLE1, SLC16A12, CHRM2, TF, NPR3, CCDC63, MAGED4, DMRT1, PABPC5, NKX2-5, PRRX2, MOS, TMEM121B, ZNF254, SULT1A3, ZDHHC15, OLFM2, MSRB3, ST6GAL2, ITGA9, THY1, KCNQ5, ELOVL2, DCHS1, VSX2, ST8SIA5, ZNF285, ADAMTSL1, NECAB2, FOXL1, SMOC1, SLIT3, CLIC6, WT1, GFPT2, SOX3, PTPRN2, FMNL1, EPHA7, KCND3, SNRPN, NR2E1, ARHGEF7, SLA, MCF2L, ADD2, LHX3, TRIM9, TMEM176B, SEC31B, PRKAR1B, NPY, RIPPLY3, GFI1B, AMPH, TEKT2, TM6SF1, VAX1, ERC2, AQP3, NPR2, STAC, PAQR9, SLC5A8, ONECUT1, NEUROD4, GSX1, GSC2, PRDM12, DNAJC6, PTPN20, TNNI3, LDOC1, POU3F1, PTH2R, CHFR, GHSR, CPNE5, SLIT2, HTR1B, ANKMY1, GLI3, SHISA4, CARTPT, PTPRO, CYTIP, FOXD2, ADAMTSL3, MCHR2, PRLHR, KIF5A, EML1, PAPSS1, AGTR1, CIDEB, IL11RA, CSMD1, POU3F3, SHC3, PCDHGB4, LRAT, CTSF, ODAD2, MCC, MYOD1, ADRB1, USP54, GUCY1A1, PCDHGA12, TRIM69, IGFBP5, PCDHGC3, SLITRK4, GSC, ZNF354C, LTBP2, HCN1, RAC3, PREX1, HDGF, NPBWR1, CYP26C1, CDH7, NNAT, BASP1, LAMA2, ST6GALNAC5, RELN, HOXC10, PIGZ, ARF6, HAPLN4, NMBR, MADCAM1, GPC6, FIGN, KCNH7, KCNG3, HDAC3, MAL, SSTR2, NR1H3, PCDHB15, MATK, CXCL12, UCHL1, HHEX, NAP1L3, SLC35G2, POU3F2, ZNF264, NOG, GRIN1, RARRES2, CDK5R2, GLRB, NKX3-1, ADCY5, KRT7, A4GALT, DUSP26, PDE4C, POU4F2, DNASE1L2, ASTN2, SPARC, ZNF541, PIP5KL1, KCNT2, BEND5, CRLF1, SST, GRIA1, KCNB1, KCNE2, AGAP1, LPA, TBXT, ARMCX4, ZNF677, ST6GALNAC4, DGKZ, INA, KCNS2, PDE1C, CSMD2, ENKD1, POPDC1, RTL8C, ISL1, MOXD1, ERBB4, MTNR1B, NETO1, TNFAIP8, FLT3, LHCGR, LATS2, CTNNA2, ZNF549, HSPA12B, ALOX15, CRMP1, PCDHB5, BNIP3, HS3ST2, HTRA3, TNFRSF8, CRISPLD1, EMILIN3, ENTPD5, GABRA3, SLC18A2, MGAT3, GPRASP2, FBXL16, QKI, FGF10, NODAL, KCNK3, SOX17, NELL2, ZNF135, CD226, CD38, FOLH1, TUSC3, PENK, GAP43, SCTR, LDB2, ADCY8, CSPG5, LHFPL2, TCL1A, PCDH8, TRIM17, DAAM2, PPFIA2, DPYSL5, SLC22A16, HHIP, GLDC, SYN2, NEGR1, TCF21, ISYNA1, LRFN5, FBXO27, SYCE1, CELSR3, THBS2, CMTM3, TP73, KCNIP2, IGDCC3, GABRB3, GABBR2, KRT72, SORCS1, MEGF10, DES, JPH3, THBS4, NKX6-1, GABRG2, MT3, RNF152, INHA, OXCT2, DYNLT5, LTA4H, PTPRN, NTNG1, GPR25, ACOT4, STX1B, AKNA, NEFL, SUMO3, DUSP9, SLC1A2, RAB3C, AK5, OPCML, FZD2, GSTM3, RAB31, SNAP91, KCNQ3, KCNA4, SOX14, GAL3ST3, HOXD12, ABCA3, HCN2, GLP1R, VIPR2, TGFB2, UAP1L1, FXYD7, PNPLA5, POU4F3, LIN28A, TMEM59L, COL5A1, LTF, BMS1, HOXA5, ALPL, AEBP1, PROK2, RAB37, LBX1, SNX33, SLC9A3, IRX4, GATA3, SCARF2, FLRT2, WNT7A, FOLR1, ADCYAP1, BHLHE22, NDRG2, PHOX2A, IGFBP7, FKBP1B, DRD5, GATA5, ANKRD60, PCDHB3, VMO1, ZSCAN12, CCDC8, CUX2, PYDC1, CA3, GRIK1, HTR5A, HTRA1, FGF2, IL11, FGF3, PRR3, LY6H, MACROH2A1, HTR2B, SIGLEC10, ZSCAN18, GATA4, UGT3A2, TMEM130, ADCY2, ABR, ITGA11, ADAMTS14, BARHL1, C14orf132, FAM163A, DACH2, CEP15, GATA2, CIMIP1, FBLN2, SLC6A5, ZNF625, CD8A, ZNF671, KCNK12, SEMA3E, HTR7, CHRNA3, DOCK3, TFPI2, PRDM16, RXFP3, BRINP3, RORC, TRHDE, ASCL1, PCDH7, NALCN, MLF1, GDNF, CHL1, FSD1, GPR143, KIF6, UGT2B17, GRIA3, CACNA1H, ZNF512B, CNKSR2, EPHA8, SLC16A8, AJAP1, NEUROD2, EXOC3L2, GDF7, DRD2, BMP3, CACNG2, MKX, ZSCAN1, CRYGD, RYR1, CPXM1, CDKN2A, FRMD6, EN2, VWC2, NLRP6, SYNE1, LYPD5, CLIP4, CPNE8, PAX1, KCNA5, RGS7, CARD11, SPAG16, CDH8, OLIG3, UTF1, HCRTR2, EPO, FERMT2, PTPRJ, ZNF83, MOSPD3, NMNAT2, TNFSF4, CHRDL1, EPHA5, LRP1B, SNCB, BMERB1, ZIC5, STOM, ADRA2B, GAS7, POU3F4, ADAM8, WRAP73, ADAMTS1, NKX2-2, SFRP5, EGR4, SALL1, MRC2, NLGN4X, SLC7A3, HCN4, PHYHIPL, ZNF606, CNMD, MLNR, EN1, DLK1, WIF1, CD79B, PCDH9, FOXB1, CPT1C, SNURF, DGCR6, ZNF85, DKK2, LRRC3, HBA2, HOXA2, PCDHB12, MICOS13, WNT3A, QRFPR, HPRT1, ZNF385D, NEURL1, EVC, PXDC1, GPX7, KCNA7, RSPH9, MYH11, MPLKIP, GLT1D1, PAX3, VCAN, CD34, SLC35F3, CDH9, ASIC4, CHST12, TAMALIN, CACNA1G, F2R, VAV3, GNAZ, ZNF804A, WDR17, ST6GAL1, PCDH11X, CFAP100, CACNA1D, ALKAL1, STEAP1, ADGRB3, PIK3CD, TJP2, IRS4, RORA, FZD10, CHST2, SIGLEC6, PDE4DIP, OPRK1, HLTF, DLEC1, SLC8A3, PTX3, RERG, ITGA5, ABHD8, SERPING1, GRM1, GFRA1, NOS1, IL1RAPL2, RBP1, FGF8, PARD6A, KLHL40, CD40, H2AC15, PTPRT, CDH12, SOX8, PKP1, C1QL1, B4GALNT4, CALB1, ZNF345, CPZ, ONECUT2, FOXF1, RAB11FIP4, MICU3, CBX4, VSTM2L, HOXA6, ALDH1A3, GALR2, TOX2, LEP, SSTR4, SV2A, MMP16, GRIA2, DSEL, KLHL34, PRRT1, ZNF480, SOCS3, TBX2, DNAI1, KMT2C, ALOX12, LPXN, NOX4, PREX2, ICAM5, TNFAIP2, ZNF570, PRKX, GSDME, EPHB1, GBGT1, MME, GALNT14, ITGA8, GABRA1, FOXF2, CBS, NKAIN4, KIRREL2, DPYS, MSX1, KCNK13, TIAM1, NEFH, ST8SIA1, NEFM, NELL1, NOVA2, HLA-G, AOX1, GREM1, TTYH1, GNAO1, TMEM106A, PHF21B, RAMP2, CRHR2, LAMA1, ATP8A2, PKDREJ, DYDC1, PRG2, TNFRSF25, CLDN15, CDHR1, ANTXR1, CALCR, SYT9, SLC8A2, TBX21, EHD3, ZNF415, PTPN5, NEUROG3, PTN, PIK3R1, DYNC1I1, PKIA, DAB1, NPAS1, ZNF540, KDR, ZNF560, DIRAS1, ESX1, OXT, MDFI

Column: 12672_2025_1989_MOESM2_ESM.xlsx-Hypermethylated_CpG_sites-GSE98531
Genes (1265): GLDC, ZNF350, KCNT2, RAB31, GABRA1, CUX2, SYT6, TPTE, TOMM40L, DRD2, FBXO27, NOX4, RSPRY1, NOL4, DOLPP1, RNF182, SLC6A7, KCTD12, CHD5, TPST1, SPDYA, MICOS13, PCDH9, SHKBP1, ADCY1, BMPR1B, NAV2, PCDHB1, MYF5, GREM1, ULK2, DLX5, ADRA1A, CACNA1C, MKX, SDC2, ARHGEF7, CCDC178, GPR68, ELOVL5, HOXC8, FEV, GJD2, CPZ, C1QL1, ODAD2, FGF20, EN2, GPR63, PPM1E, CALY, SPOCK1, PAPPA, HYCC1, TLX2, L3MBTL4, KCNJ8, UNC5C, RORA, ASCL1, ZIM2, MCC, C14orf132, HCN2, CNTFR, GRIN3A, HASPIN, CHODL, ERBB4, ERC2, DSEL, CALCA, ACADL, DPYSL4, CALCB, ENTPD3, FADS1, BTG4, BBS5, IGFBP7, GRIN2C, ADAMTS14, PACSIN1, TMEFF1, PTX3, S1PR5, LMX1B, PENK, WASF3, SOX5, OPRK1, CELSR3, CTNNA2, NGF, IL11, DYNLRB2, TBXT, EIF1B, CBLN2, TMEFF2, ZNF454, DPYD, GSDME, ADAM23, EPDR1, CDH15, BANP, SLC46A2, HTR2A, GPR25, PDPN, LRP1B, HRH3, COL1A2, RAB5C, SNX18, UCP1, ID4, SPAG6, NPY5R, DIPK1B, RCSD1, TRPC6, ASIC4, SNX11, COL2A1, AVPR1B, PDLIM3, SPAG17, PXDC1, SERPINE1, GPX7, LHFPL6, SLC35G2, CALCR, CACNG2, FGF10, HOXA2, FERD3L, EOMES, OPCML, SFRP2, ADAMTS3, TMEM121B, NUP155, SLIT2, TYW2, PRICKLE1, SORCS3, ADAMTS7, B3GNT6, HYDIN, PAX6, ST6GALNAC3, ITGA4, ADCY8, PPP1R16B, ONECUT1, NTRK3, RXRG, GJC1, NF1, UGT3A2, RFX4, CALB1, AK5, STAR, LPL, ZNF471, SOX21, SLITRK5, MYEF2, WNT6, TSHR, COL12A1, NKX6-1, SYDE1, GATA4, KCNA1, NRG1, HEY2, TCERG1L, SLC27A6, KHDRBS3, KCNV1, ELAVL3, TNFAIP8, TEKT1, NTN1, PTGER3, GCM2, STC2, SLC2A3, PTPRM, COCH, WNT1, SLC8A2, SOCS2, ZNF570, MEF2C, DPYSL3, PAX5, SCNN1B, ZNF569, KCND2, GFRA3, KNL1, SLC6A3, SEZ6L, VASH1, SCG3, GBX2, SARM1, PLPPR4, TRHDE, SLC5A8, KIRREL2, HHEX, MPLKIP, HS3ST3A1, RASL10B, HOXD10, NAT14, PAQR9, ZNF304, MMP25, FGF3, HS3ST2, MAMDC2, DNM3, HBQ1, NCAM1, LRP2, OTOP1, ZEB2, GAP43, RASGEF1A, HTR1E, TBX20, IRX2, MDC1, HTRA1, TLL1, CARD11, BSN, DKK1, FLNC, SOX11, MDFI, TACR3, MRC2, RIPPLY3, PROKR2, PCDH20, NKX2-8, LBX1, PDGFRA, GRM3, CYP1B1, IGSF21, ELOVL4, FBXL16, PDE4DIP, EEF1A2, CACNA2D2, DGKI, TUBB6, PLXDC2, ST6GALNAC5, MEGF10, MAPT, POU3F1, MYOCD, ST3GAL6, FBN2, PLAGL1, TINCR, DRD1, SLC10A4, TCF4, SSTR2, SFRP5, HTRA3, COL5A1, ARAP1, ITGA9, CH25H, ST3GAL2, MOSPD3, SV2A, MYH11, HGF, CPNE5, ANGPTL2, NPTX1, SLC5A5, ESYT3, POPDC3, CARTPT, CTSF, PRDM14, FOXF1, SSBP3, RECK, FOXG1, FMNL1, ZBTB8A, GPM6A, PRIMA1, CDH2, COL7A1, HLTF, GHSR, PCDH8, BHMT, ANKRD60, NDST3, CSMD1, TCF7L1, TSPAN33, SLC30A2, BARHL1, WHRN, WRAP73, ARHGDIG, SH3GL3, FN1, CABP7, JAKMIP1, BOC, POU2F2, CPLX2, LRFN5, CTNND2, RPRM, EMILIN3, KCNK4, JAM2, KCNA7, RET, GSX2, EYA2, MMP16, PTPRZ1, AGTR1, NEGR1, INSRR, CPE, WNT9B, RHCG, KAT2A, WNT3A, PROK2, ALOX15, SLIT1, HAND1, HIF3A, ADAM33, COL8A1, ZNF256, CMTM3, PTN, PDE3A, ADAMTS2, GAMT, BRSK2, EDNRB, TLX3, HTR5A, GUCY2D, NEUROG3, PAK5, TFAP2B, ADAM12, GDNF, BAMBI, TACR1, FSTL5, RASSF1, SLC18A2, CACNG3, FKBP1B, SIRT4, FERMT2, RUNX3, ADAM8, ALPL, FGF11, HSPB6, IRX4, GPR12, NPM2, PPP3CC, TMEM263, ZNF502, PTGIS, EFNB3, AP3B1, PRKCB, MSC, KLF7, DGKZ, ZNF331, SNCAIP, BANK1, FOXD3, GATA2, POGZ, ALKAL1, CCNA1, RELN, SLC24A3, HHIP, POMT2, NR2E1, ZFP28, IGFBP1, RBX1, CAMK4, MEOX2, DGKG, PRKG1, MMP17, NPBWR1, RSPO1, ATP8B2, TUBA1A, PHOX2A, NFASC, LRAT, GNAI2, IGDCC4, TOX2, LAMA2, TRH, PCDHGC3, ST8SIA1, GGT7, SLC6A15, ABHD16A, BDNF, CLDN11, GLRA3, FOXB1, DMRT2, LOXL4, TIAM1, KDR, PIK3CD, ACTC1, ARF6, SEMA7A, BNIP3, MAP1B, RFTN1, HTR1B, DMRT1, GPR37, GDF10, PAX7, VIM, COL4A3, KCNB1, EPO, BRINP2, COL11A1, JPH3, NR1H3, GPR27, FHIT, NKX6-2, EPHA8, GLP1R, B3GAT1, REM1, ASTN2, GSC, ZNF671, RAB6A, TMEM130, PTP4A2, DOK5, RAB3C, TAF7, IGFBP3, SLC35H1, EN1, FAM43B, GALNT17, RTN1, RIMS4, TRIM9, EMILIN2, SYNE1, SALL3, SIX1, SNCA, CXCL12, KL, VILL, FAM76A, B4GALNT1, MSI1, SLC6A4, TM6SF1, PTPRJ, FLRT2, ZNF550, HSPA1A, ANKRD33, SLC5A7, DOCK3, NCAM2, PITX3, LIN28A, VWC2, MCF2L2, ST6GAL2, JAM3, SIX3, KCNK9, DSC3, HLA-G, CLXN, B3GAT2, CHRM2, CRABP1, KANK3, LRRTM1, RORB, PRKAA2, RSPO3, GPR83, CDH13, NPAS3, TAFA2, COL4A1, MOS, ADD2, CTTN, CACNA1G, TAL1, MTMR9, ZNF141, HCN1, RAB32, TRPA1, KIF1A, GABRA4, GATA5, PDGFC, FLI1, ZNF23, B3GNT4, TEKT2, NDRG4, NT5C1A, TFPI2, CD8A, HTR7, P2RY6, HS6ST3, ZNF530, HDGF, INHA, DKK3, DAB2IP, CDKN2A, ICAM5, PCOLCE2, KCNQ3, DRD5, GSTM3, ZMAT5, MYO3A, CNRIP1, SNCB, KCNA3, PDE4B, ARIH1, CD109, VSTM4, TFAP2D, NRN1, ZNF804A, BMP3, PHF21B, TRIM17, ADGRB3, CIMAP3, PLCD1, POU4F3, NKAIN4, TBX5, SFRP4, NPFFR2, ZNF287, CPXM1, BMP6, CD70, KCNH7, FHOD3, EFHD1, CMTM2, PTGFR, CYP27B1, CA4, VCAN, ACTL6B, GLT8D2, ALDH5A1, DTNA, SYNGR1, LHX4, OXTR, ABHD8, RASSF2, PYGO1, ZNF132, SLC22A17, HCN4, COL14A1, TFAP2A, COL19A1, LY6H, FBXL2, ANKRD45, FADS2, ZNF354C, SUMO3, SOX2, UBE2E2, RASGRF1, NGFR, TMEM59L, KANK4, COL9A2, MEIS1, RND2, ITGA8, ATP1B2, NTNG1, CD38, CACNA1A, ZPBP, PRRX2, EYA4, SLC13A5, FOXE1, GPR176, GNAS, COMP, ZNF677, FGF5, MIXL1, DRC2, KIF6, GAL, ACTN2, KCNC1, SLC32A1, DZIP1, IL12RB2, POU4F1, UTF1, TTYH1, LYPD5, PREX2, SLC6A2, INSM2, CNTN1, CPNE4, ABR, AGFG2, PLXDC1, ARL10, DSE, NRSN1, CCDC8, CHST1, TUBB2B, RUNDC3A, HAP1, ADAMTS18, IGFBP5, FLT3, COL6A2, ZNF415, QKI, APC2, CNMD, PRKACB, BMPER, TMEM59, TNFRSF8, KCNB2, DMRT3, TAMALIN, CCDC63, SLC8A3, CLPSL2, SIRPA, CFAP100, ADAMTS19, ERG, CYP26B1, GALR1, SPEF1, PANX2, CABCOCO1, TF, ABCC8, KCNIP2, CTSL, NKX2-2, NSG1, FOXF2, CDK2, SPART, SCUBE1, MOXD1, TRIM58, CHST2, POMC, RIC3, GLRB, CAMK2B, WNT10A, WNT2, CHRDL2, GAS7, OTOP3, ADAM11, FOXL2, PHOSPHO1, STX1B, SAXO6, SLC38A3, ALK, GBGT1, CEP15, ASTN1, VLDLR, MSRB3, ADGRL2, DPYS, RYR2, POU3F2, NEUROG1, HHIPL1, SLITRK3, SIX6, GATA3, ETNPPL, CACNB4, ADAP2, KCNK10, OTP, DIO3, PODN, HEYL, DCC, RRAGD, RSPO2, PCDHB15, WT1, SCRT2, CPT1C, LHX9, RCAN3, KCNH4, MLH1, LOXL2, MICU3, TNNC1, ABCA3, ZDHHC24, CERCAM, DLK1, MT3, ANTXR1, B3GALNT1, SFRP1, FBN1, INHBB, CNIH3, BATF3, PTH2R, PHYHIPL, NRROS, LHX1, CCDC3, LHX2, RAB37, GHR, OSMR, ELAVL2, GALNT14, CYGB, CELF6, SLC26A5, NECAB2, VAX1, HCK, GRID2, RAX, NKX2-1, PTEN, GLI3, RASL12, BHLHE22, MTERF1, LHX5, EPHB1, PCDH7, COLGALT2, ITGA5, RGCC, CHFR, HTR6, CYB5R1, CBS, FAM78A, DIRAS1, MLNR, NELL1, UCHL1, SCUBE3, ITGA11, MGAT3, LIN7A, GNAO1, GP1BB, SCTR, FIGN, FAM163A, ZNF549, PKIA, TRPV4, RASSF5, KCNC2, CDH7, ACOT12, PEX5L, EHD3, ELOVL2, PDE7B, STK32B, MYH10, ADRA2C, ITPKB, PAMR1, CD34, KCNS3, EPHX3, EFEMP1, GFPT2, NAALAD2, F13A1, OLFM1, LMOD1, MMP2, AOX1, RRAD, CCDC106, WIF1, TRAM1L1, GNB4, CYP7B1, KCNK3, GNAZ, SLC16A6, LHCGR, TSC1, LMX1A, KCNK12, TP73, KCNIP1, SLC16A12, SPATS1, KCNG3, SLC18A3, FBLN2, CILP2, ABTB2, SH3GL2, NPY, EMX2, FXYD7, CA7, CACNG6, CDK5R2, FGF2, KCNK13, TRPS1, NPHP1, LTBP3, ANKLE1, SYT4, GPR88, LHX3, IZUMO2, LHX6, VSX2, NKX3-2, SLC15A1, TERT, CHGA, PRKCH, PPP1R3C, BASP1, DNAJB6, MGAT5B, RAB11FIP4, GRIA2, AKR1B1, DUSP26, CYP24A1, RBP7, ECHDC3, PDZD2, EDC3, GRIN2A, ZNF660, RGS17, ADCY5, RARRES2, ARHGEF25, CDH22, GABRB2, PDE1C, GDF7, TRPC4, SPOCK2, NEUROD1, ADCY2, GRIA4, CYTL1, SNAP91, NRCAM, FLT4, TRPC1, NPY2R, CRLF1, LAMA1, ZFP82, RPL39L, PTPRO, ADAMTS5, CHRNA3, HSPA2, ISM2, NEFL, CTTNBP2, KIF17, STAC2, PRPF31, KCNK17, ADHFE1, HSPB8, LRPAP1, IRAK3, GPC6, RUNDC3B, MATK, AUTS2, WNT3, DKK2, GNG4, SYT9, VSX1, ACSL6, ADRA1D, CHRNA4, ADRB3, KCNJ10, TBX21, SCRT1, COL15A1, IGF2, CACNA2D1, PYGL, CPXM2, TLR2, PHACTR3, ZNF540, FEZF2, SCARF2, RBP1, GFRA1, GAD2, AMPH, DAB1, PTPRN, LRRC4, SOX1, CLSTN2, PEPD, ATP10A, ACTA1, WNT7A, FGF12, ZNF667, LOX, KIT, BMERB1, POU3F3, TMEM121, MGMT, ESR1, SYNDIG1, CERS4, SNAI2, PSD2, DYNLT5, CBLN4, SPSB4, BCAT1, KCNJ4, VIPR2, SERPINE2, MME, SNAP25, EBF1, EDIL3, VAV3, TBX2, CIDEA, NETO1, MEGF11, WRN, AMT, CCDC181, GSX1, BCL2, SRF, NXNL2, GRK3, OGDHL, MCHR2, LAMA4, PEG10, SYT2, GRP, ZNF285, ZNF85, NPAS1, IGF2BP1, EGR2, AKAP10, ADGRA2, HOXD11, PHOX2B, ADAMTS1, EPHA10, PLD5, GRIK3, ROR2, KHDRBS2, NEFH, SHOX2, NALCN, HOXD13, PDE8B, TAFA4, ADAMTS10, SLC35F3, FAM20A, C14orf39, SCGB3A1, INA, CRISPLD1, SV2B, EPHA5, EYA1, ALDH1A3, MAL, CSMD3, DPYSL5, ROPN1L, C1QTNF5, HMBOX1, GNA11, BEND5, ZSCAN12, MN1, GGN, COL23A1, OCA2, VGLL2, RFX6, NTSR2, EBF3, MTERF3, RERG, PHACTR4, MLF1, WDR17, DLX1, INPP5B, CXCL14, PTPRR, ZNF134, SLC1A3, OR2L13, NPPC, KCNA4, LRRC8C, MCAM, PCDH17, MRPS21, DYDC1, GSC2, SUPT20H, BRK1, CNTNAP2, ARF5, ATRNL1, SOX7, DTX1, RYR1, S1PR3, WNT5A, CDH11, NKX3-1, NEUROD4, PPFIA2, FBXO39, PXDN, CADM1, CSPG5, A4GALT, PDGFD, OTX2, NPR3, NXPH3, FGF8, B4GALNT4, MAGI2, RFK, ZEB1, KCNQ5, PITX2, RNLS, ZSCAN18, SLC26A4, CHAT, CHST10, PTF1A, LRRC3, GUCY1A2, RBPJL, SST, CD40, NOG, LGI3, ZNF625, EPHB6, KCTD8, KIF5A, SLC49A3, AJAP1, ST8SIA5, SMO, RAMP2, CRHR2, CIART, PRG2, FGF4, POU4F2, OLIG3, ENPP2, ATP8A2, ST8SIA2, TBX1, CFAP91, BARHL2, ZNF267, CLIP4, PLEKHO1, GABBR2, KCNG1, LRRC3B, PNPLA5, SLC1A2, NELL2, VWCE, GPX3, SYNM, AEBP1, MARK4, HAND2, LAMP5, GUSB, NRG2, HPCA, SLC17A7, RAC3, RASGRP2, CR2, VEGFC, SYT10, DMRTA1, MSX1, RPS6KA2, BNC1, SATB1, SCGN, PRAC1, ADAMTSL3, CSMD2, VAX2, LHFPL5, ALX4, COLEC12, GRIK1, THBD, SHD, PLCB1, DUSP15, RDX, QRFPR, TMEM74, CATSPERT, ZNF365, KCNA5, DAAM2, ST8SIA4, BAALC, KLF14, EFS, CNTN2, FOXC2, FST, TWIST1, P4HA3, CCKBR, RTF1, KCNA2, KCNH1, ALDH1A2, ADARB2, KCNJ6, RXFP3, SRD5A2, SHC3, CHL1, PLTP, EPM2AIP1, PRDM12, OTOP2, MYOD1, RB1, GPR150, TNFRSF13C, SOX8, SIGLEC6, FEZ1, PPP1R1A, SEMA3E, MAN1C1, FUT9, PTPRT, AKAP12, IRF4

Column: 12672_2025_1989_MOESM2_ESM.xlsx-Hypermethylated_CpG_sites-GSE129364
Genes (1088): PPP1R16B, TBR1, SYT14, INTS11, NRXN1, FHIP2B, OVOL1, INSL3, CYP27B1, CCDC191, MIER2, PLEKHH3, KIF5A, ULBP1, ONECUT1, SORCS3, FAM43B, GJC2, TRPC5, AUTS2, VIM, PCDHA6, CYP26C1, THBS2, CDH2, CDK20, C12orf42, FMN2, TSPEAR, EVX1, CBS, ALX1, PTPRR, C1QL1, PCDHA5, FGF8, TP73, ZFYVE28, LHX6, PSMA8, CELF2, SPIRE2, ATG5, PAX6, EXOSC2, DCHS2, NAT16, PAX9, WRAP73, KCNA3, PCDHA13, SNX29, OAF, SMOC1, SLC13A5, PLCD3, RNF220, ZFPM1, MAD1L1, CERS4, C19orf53, RAD51B, MACROH2A1, PCDHA12, VIPR2, ZNF232, ZNF660, GJA4, HAS1, TAB1, GRAMD1A, KLK1, VSTM2L, CNTN5, PKNOX2, FCRLB, ZYG11A, HSPA2, CALCR, ZSCAN12, STMN2, VSTM2A, STOX2, ZNF667, WASF3, SLITRK1, PRRT1, TSSK6, CD82, SLC17A7, MEGF11, NTNG2, NUAK1, ANKRD33B, BRINP2, KREMEN2, CBLN1, PABPC3, BNC1, WSB2, ADCYAP1, FGF5, VSX1, FAM53B, LONRF2, PNPLA5, MGAT3, SND1, OPRK1, SIM1, FAM184B, KCNT2, SLC6A5, ZC3H7B, RANGAP1, GSTM1, CLIC6, ZNF253, TFPI2, NKX2-6, XKR6, SEC31B, GRM3, THY1, PALM, UBAC2, NPR2, TRIO, ISL1, CDH22, APBB1IP, ZNF264, LENG1, HAND2, ZCCHC24, TUSC3, PDE9A, HOXD10, SOX2, SHC3, PCDHA8, TACC2, RALGPS1, BNIP3, ADD2, IRF4, CIDEA, PACSIN1, HTR1A, SNCB, MDGA1, TNIP3, NT5DC2, SMOC2, WNT5A, EPHB3, TWIST1, MGARP, MAP2, GALR2, EXOC3L4, EIF1AY, ST6GALNAC5, ADGRL4, MARVELD3, EBF2, TMC2, GLI2, GLB1L3, LRP8, PDE6B, SDC2, ARHGEF26, PRPS1, NRG2, XXYLT1, GNG11, AP2A1, FOXF2, MTCL2, ESR1, HOXA3, GNL1, MCF2L, GPR157, TMEM179, ROBO1, ECE2, PAX7, SIAH3, MCPH1, FGF3, PRKCZ, BTBD17, SLC6A3, DLEU7, PTK7, KLHL33, COLEC11, DLL1, INS-IGF2, VSTM2B, FMN1, HOXC5, MCM4, GAPDHS, ZDHHC22, GAD2, AP3B2, PTPRT, PTGR3, PANX2, TBC1D16, GREB1L, KCNIP1, FOXN4, PAX2, EGFR, PCDHGA12, SALL3, CACNG8, SPOCK1, MBP, RASL12, ZNF804B, ELOVL2, PSD, C15orf61, OBSCN, BARHL2, BOLL, MYLK, RSPO3, PCDHGA6, TMEM204, ZNRF1, PCDHA7, PPP1R12C, ALK, WT1, TCEA2, TMC4, ELF4, KIF19, THSD4, GHSR, KLF3, CACNA1I, LRRC4, NOVA1, C1orf210, MOBP, SPACA1, RASGRF1, FIGLA, CRISPLD1, ITIH5, TRIM17, DAPK3, MROH7, SLC38A10, HDGFL3, ADRB3, PTPRN2, CPAMD8, RBP1, SPMIP5, KCNQ1, LPO, EGR2, SPATA18, ADAMTS10, TMEM151B, C1QTNF4, IZUMO1, DYNLT5, SOX11, ASB2, POU3F1, PRKRIP1, SLC24A4, TSPAN15, GPR75, MAGEE2, PDE4C, VAC14, CARTPT, PCSK2, SUCNR1, UNC5D, SYNPR, FOSB, PCDHGA8, SRRM4, NECAB2, GABRD, EYA4, RADIL, ADA2, RTL4, SYNGR3, LMCD1, SHANK1, FZD7, CADM3, ELAC2, NAV1, GPRASP3, ADAP1, TRERF1, GPR26, FAXDC2, PCDHA4, CLCF1, VAX1, SAXO5, METTL16, SLIT3, APCDD1L, GLRA3, RSF1, CACNA2D4, GRM5, DRAXIN, OTP, ARMC5, NTSR1, SOX1, ANKRD34C, SLC41A3, ZNF154, FRMD3, UNC13A, MACROD1, CRYGD, GDF1, VASN, TBX1, DAB1, RNF207, H2BC17, LRRTM1, DGKI, MEGF10, LAYN, CORO7, LRAT, IGF2BP3, LSP1, LRRC2, TRIM62, PUS3, ARHGEF10, CSMD2, UNC80, CHLSN, SNTG1, ATP11A, RASGEF1C, POU2F2, AHRR, APBB2, NPR3, TSNARE1, NOVA2, PEG3, WRN, FZD10, GPR50, COL26A1, HOXD13, SEMA4C, POFUT2, TMEM132E, CCDC8, ACTL6B, PURG, REC8, SDK2, SPTBN4, RAB37, ELANE, PPP1R27, ULK1, WDR86, IRX1, SYTL1, OSBPL7, NRP2, SPSB4, AGAP1, ATCAY, TTYH1, FGD4, ASCL4, DRC3, ANKLE1, LRRC3B, WNT6, NKAIN3, CNRIP1, GSC2, DBX2, DNAAF3, PRDM8, FOXB1, GUCY1B1, AGTR1, GGN, DLX4, PPCDC, MAMDC2, GPC5, GATA5, GAB4, ARHGAP25, AMOTL1, SST, RBFOX3, RBFOX1, MNAT1, SH2D3C, MYBPC1, TRAF3IP2, NTNG1, DKK3, USH1G, CHST3, PYDC1, PBX1, ADAMTSL3, KCNJ12, SNRPF, ATP10A, SIX1, ARMCX1, CELSR3, IFT140, SAMD14, GATA4, ADHFE1, ERBB4, PEG10, WNT3, PLPPR5, IRX3, PLPPR4, OLIG2, NLRC5, ST6GAL2, ADGRD1, USP44, IL17REL, OTX2, FBLIM1, GRIN2C, SYCP1, GNAO1, DRD1, RAI1, TBXA2R, SPAG6, KCNN1, CHAT, FADS6, PCDHGB7, SALL2, TMEM26, HYLS1, ZIM2, ABLIM2, FRZB, PPM1E, MGA, PCDHA11, EIF4E1B, CRYAB, PCDHA2, SOCS1, CRCP, CRHR1, EGFLAM, PSD3, TNFSF9, NRN1, CNNM1, SALL1, PTX3, MAPK8IP3, CCNA1, PRKCE, AEBP1, HLA-G, MSC, TMEM151A, VAT1L, GSC, HOATZ, SYNDIG1L, RTN4RL1, ZNF805, SLITRK5, NKX2-2, CHRDL2, ARHGAP6, FAT4, RMDN2, LBX2, ATAD3C, NOS3, GABRA5, EDNRB, FIGNL1, PLXNA2, CARD11, ASPSCR1, GRIN1, ACSS3, NXPH2, NFIC, TRIM15, SPOCK3, FRMPD4, ALX4, PIK3CD, SLC10A4, LIG4, KIF5C, PRKAR1B, TRIM54, DOCK6, RFX4, PRR35, SIX6, TNXB, CUEDC1, GCM2, SLITRK4, IKBKG, VWF, CLDN14, OCA2, ZBTB8B, SYNDIG1, SFRP2, METTL24, PCDHGA5, KLF2, PHOX2A, SLC15A4, ARX, KIAA1217, LYPD5, NPBWR1, NPY, AMER2, FBN2, GLP1R, TRIM71, MKX, BHMT, GYPC, SLC46A2, FCN2, COL9A1, FAM219A, PCDHA3, MYPOP, GATA2, RNF144A, GNAS, MAP3K11, FGF14, CLXN, TCF19, EXOC3L2, COQ8A, PCDHGC4, OTOP1, CNTNAP1, ARL5C, SLC8A2, BSX, ABCC1, PITX1, PCDHGB1, AJM1, PDE4B, BAHCC1, ARSI, CD8A, PRSS21, ZNF662, DPP6, H3C6, PCDHGB2, PCDHGB6, MSX2, ZMIZ1, FRMD4A, IGLON5, DKK2, ZIC4, CACNG7, SYN3, TUG1, RAB11FIP4, GRIN2B, SEZ6, OSR2, WDR17, GNAL, TCF7, ZC3H3, KLF11, FADD, SYT1, SLC5A7, GPANK1, EBF1, KCNK3, MNT, PSD4, TBL1Y, WNT10A, SYNE2, PRR3, NOTCH4, COL23A1, DISP3, DTX1, PPP1R17, FBLN2, AAMDC, INSRR, COG2, HES3, HACD4, LHX3, ROBO4, TBX15, NNAT, PITX2, TSC2, OXR1, TULP2, TMEM108, AGAP2, ZNF304, NECAB1, PRDM14, CBFA2T3, NDUFS6, SORCS2, EN1, FBLN7, ADCY9, ZBTB17, SLC6A11, ESPN, C16orf54, MGAT5B, AIRE, ARHGEF17, EBF3, SVEP1, MTNR1B, KCNG1, PCDHGB5, PCDHGB4, DLL3, ZNF471, PCDHB2, STARD8, TRIM72, RNH1, BAIAP3, RGS10, SERTM1, RGS12, GALNT9, BCAT1, PIEZO2, NDRG2, FAM167A, TFAP2A, MEIOC, INA, FGF13, PCDHGA7, INPP5A, KCND3, TMEM82, OTOP2, PCDHGA9, DPYSL4, H2AC17, SYNPO2L, PTPRM, HOXA2, POU3F4, CNIH3, TOP3B, DCC, SCAND3, MMEL1, PDE4A, MLXIP, HPSE2, PLXND1, ZNF148, KCNH1, EDNRA, ZIC1, MXRA5, CYP1B1, ZNF586, SLC17A6, GABRA1, FAT1, PCDH10, RNF39, SLC19A3, CA10, DDX25, TIMP2, TMEM178A, NCAM2, VSX2, MDGA2, PTGFR, CRB2, OLIG3, SPEG, GSX1, HTR5A, TBX5, SNTG2, TCF15, CLSTN2, ARHGEF25, EFEMP2, EPHA6, PSMA1, EGR3, ZNF540, PRAF2, NDN, RASGRP1, HIC1, TLX3, PTH2R, ADAMTS16, ANO9, CHST8, SYT10, PCDHGA4, CCDC181, CCK, SNAP47, SLC12A7, NKX2-5, ZNF213, SFMBT2, COX4I2, PCDHGA11, MAFB, SYCN, ZFP42, SORBS2, AJAP1, INSC, RAB34, SLIT2, WBP1L, QTRT2, TACR3, SIX3, NR2E1, MAGI2, SPON2, MMD2, G6PD, ESYT3, GSTM2, TNPO2, CASZ1, SMG6, HMX2, SDK1, CELF4, NPAS4, ATP8B2, LHX8, SH2B3, COL5A1, POU4F3, DRD4, CHST11, GAL3ST3, ZNF606, CYTH1, ODAD3, SHBG, CHL1, MARCHF11, PCDHA9, ZNF418, CEACAM8, PAX1, SLC7A14, TBX20, SLC16A8, ADARB2, DDR1, CD34, HNRNPA3, RIMS3, MAD2L2, GNA13, TDRD10, OTX1, NSMCE3, SYT3, FOXD3, DGKG, IGSF21, SPATS1, MUC2, FGF10, RASGEF1A, COL22A1, ANGPTL2, CACNA2D3, RASL10B, KCNQ3, PCDHGA3, TLX1, PAX3, ZNF665, HSPB2, FOXI2, PTCRA, DNALI1, GALNTL6, GRIA2, PREX2, TEKTL1, GRIK3, ARHGAP10, PHACTR3, MSX1, KLHL1, CLMP, HOXD12, TM6SF2, DAB2IP, ZDHHC15, GLRA1, TFAP2B, SLC6A1, PRPF40B, PCDHA10, PCDHGA2, GDNF, MAL, STK10, HAGH, TBC1D14, LHX1, SP5, LRP3, LMX1B, SRRM3, BTBD3, ATG9B, PENK, LY6H, TMEM121, SLC5A8, SELENOM, TBX4, PEAR1, FLT4, FLRT2, SOX3, MEIS1, SPMIP6, GRIN2A, ENTREP2, ANKRD11, PCDHA1, ADCK1, SBNO2, PROKR2, NEFH, HS3ST2, MMP9, MYH9, SKI, ARHGAP27, LHX2, FUT6, EOMES, MBD3, GRWD1, NTRK1, SPARC, KCNA4, EPHB1, DOC2A, ZNF718, RING1, RBPJL, ITGAL, NXN, NSUN6, GIMAP7, HCRTR2, NGB, PRDM16, PCDHGC3, VCAM1, RASGRP2, VEPH1, HMX3, TGIF1, MEIS2, JPH4, BRINP3, NDRG4, MEOX2, NOX4, NGF, IGF2, CCHCR1, PNMA8A, GALNT13, DNAH2, NEFM, ADAM19, MMP2, MPO, GRIA1, LEPR, THADA, AFAP1, TMEM259, CFAP100, GRIA4, CAMTA1, APC2, CPXM2, SAMHD1, FOXC2, ST6GALNAC3, F7, COL12A1, ZIK1, CTNNA2, FADS2, FEZF2, SEC16A, DBX1, COL1A1, KCNB2, RNF152, SGCE, DPP10, SSC5D, MTMR7, OPRM1, TF, NTMT1, CMTM3, CTBP1, NHERF2, SOCS3, PRSS36, MYO7A, SYN1, KIAA0930, ZNF454, TENM4, PCDHGC5, PPP2R2C, KCNA5, PCDHB5, C11orf87, KCTD1, VSTM4, RPH3A, GALNT2, DMRT1, DIABLO, TAFA5, MEST, SYNE1, ZBTB38, PCDHGB3, KHDRBS2, PIF1, CAMK2B, NEURL3, ANKMY1, C1QL4, UCN, PPM1L, IGF2BP1, CDH8, ZNF790, PLAC9, PDPN, VWA7, SYNJ2, AFAP1L2, RTL8B, GPM6A, ALOX12B, ZNF671, ZNF177, SLC18A3, NPAS3, CDO1, NFATC1, GNB4, HOXC4, LGI3, LSM7, CHRNB1, C1orf94, ACTA1, C1orf216, NEUROG3, IRX4, EVX2, EHBP1L1, EXT1, SLC9A5, NSD1, ATP2A1, JPH3, GRIN2D, DLX5, BLCAP, PEX5L, SHISA7, CDK5R2, NR5A2, GRM7, SVOPL, TVP23A, BHLHE23, RNF216, UBE2E2, HS3ST1, SLC32A1, NR5A1, RUNX1T1, PCDHGA10, ANGPT2, NR2F2, GDF7, EN2, RSPO1, CYP26A1, GPR88, KDM4B, CRACDL, RINL, FOLR1, SLAMF8, KCNJ8, SHE, DNAI1, CPEB1, MYOD1, GRM1, PDGFD, DSCAML1, KCNQ4, ATP8A2, MAP1B, SNAP91, PCDHGA1, NMNAT2, TET1, NAALAD2
